Paper: PMC11575838
Source: Rummagene, which extracts columns of genes from supplementary tables. Genes are given as human symbols even where the study used another organism, and not in the table's order.

Column: mv-v30-260.nxml-Table_1-Genes
Genes (6): CRYGS, CRYGC, CRYAA, CRYBA1, CRYBB2, CRYGD
